Paper: PMC9349272
Gene lists read by software from the paper's tables and supplementary files (Rummagene). Names were converted to human gene symbols, whatever the organism studied; row order is not kept.

Column: 41398_2022_2079_MOESM2_ESM.xlsx-Table_S2-Unnamed_5
Caption: extremes of a population distribution have substantially altered risk of developing a psychiatric disorder [**1**]  Supplementary Tables
Genes (36): ADARB2, ADGRL3, ANKRD30B, C1QBP, CAVIN1, CBLN4, CFAP92, CHLSN, CLEC3B, COL20A1, COLEC11, DCAF12L1, DCAF12L2, DEMA1, GTSF1, HMGB3, INAVA, LONRF3, MCCC1, MEGF6, NRK, ONECUT3, OXGR1, PIGA, PIM2, POU4F3, PPP2R5C, PRKN, PWWP2B, RAD21L1, SFSWAP, SPINK2, SRI, TSPY4, WNT3A, ZIC3

Column: 41398_2022_2079_MOESM2_ESM.xlsx-Table_S5-Unnamed_5
Caption: extremes of a population distribution have substantially altered risk of developing a psychiatric disorder [**1**]  Supplementary Tables
Genes (869): AACS, ABCA3, ABCA9, ABHD8, ACBD3, ACOT6, ACSS1, ADAM32, ADAMTS17, ADAP1, ADARB2, ADCY4, ADGRA2, ADGRB2, ADGRE1, ADGRL3, ADORA2B, AFDN, AHNAK, AIDA, AK7, AKAP8, AKR1B10, AKR1E2, ALPI, AMOTL2, ANGPT4, ANKFY1, ANKRD11, ANKRD22, ANKRD30B, ANKRD36B, ANO10, ANO2, ANP32B, AP2A2, APOBR, AQP2, ARHGAP10, ARHGAP27, ARHGAP35, ARHGEF10, ARHGEF12, ARHGEF16, ARHGEF17, ARHGEF26, ARID2, ARID5B, ARL10, ARL3, ARMC2, ARPC1A, ARRDC1, ARRDC5, ASCC3, ATP1A4, ATP8A2, ATP8B3, ATXN7L1, AZGP1, B4GALNT3, B4GALT6, BAG3, BAHCC1, BCL9, BEND3, BEST2, BFSP2, BHLHE22, BHLHE40, BLZF1, BMP6, BNIP2, BOK, BORCS6, BPIFB4, BRSK2, BSN, BUB1, C12orf75, C14orf180, C1QBP, C1QL4, C1R, C1orf159, C1orf21, C6orf62, C8orf34, CA6, CA9, CABLES2, CACNA2D3, CACNB1, CACNG7, CALCB, CALML5, CAMP, CAMTA1, CAP2, CAPN5, CAPN6, CARD11, CARHSP1, CAV1, CAVIN1, CAVIN2, CCDC102A, CCDC149, CCDC154, CCDC170, CCDC177, CCNA2, CD1D, CD22, CD2AP, CD81, CD9, CD93, CDC14A, CDC42EP3, CDH13, CDH3, CDH8, CDHR2, CDK4, CEBPE, CENPF, CEP128, CERK, CERS6, CFAP74, CFAP92, CHCHD2, CHD1L, CHI3L1, CHL1, CHMP4C, CHRD, CHST13, CHST15, CHSY1, CILP2, CLCN6, CLDN15, CLDN25, CLDN9, CLEC17A, CLEC18B, CLEC3B, CLMN, CLMP, CLPTM1L, CLRN3, CLYBL, CNN3, CNOT4, CNOT6, COBL, COL20A1, COL23A1, COL27A1, COL28A1, COL4A2, COL5A1, COL9A3, CPAMD8, CPD, CPE, CPEB1, CPLANE2, CPN1, CPNE3, CPQ, CPXM2, CR1L, CRACDL, CRADD, CRIM1, CRISPLD2, CRLF3, CRTAP, CRYGN, CST6, CSTL1, CT47B1, CTRB1, CTSO, CTTNBP2, CUBN, CUEDC1, CUX2, CXCL1, CYP26B1, CYP27C1, CYRIA, DAAM2, DAO, DAPK1, DBNDD1, DCAF12L1, DCAF12L2, DCAF5, DDAH2, DDX5, DDX53, DEMA1, DERA, DEUP1, DGAT2, DGKK, DHX38, DIDO1, DIP2C, DIXDC1, DLEU7, DLG2, DLX2, DNAH17, DNAH8, DNAJB6, DNAJC5B, DND1, DPF3, DPP6, DPYSL2, DRC11, DSCAML1, DUSP22, E2F3, E2F7, EBF2, EDA2R, EDIL3, EFCAB12, EFCAB8, EFNA2, EFR3A, EIF2S3, ELOF1, ELOVL2, EMP1, ENTPD7, EPHB1, ERC2, ERI3, ERICH6B, ESPNL, ESR1, ESRRB, ETHE1, EXD3, EXOC2, EXOC3L2, EXTL3, F2RL1, FAIM2, FAM107B, FAM117A, FAM13A, FAM209B, FAM24A, FAM50B, FASN, FBF1, FBRSL1, FBXL22, FBXO33, FCRLB, FER, FEV, FEZF2, FFAR4, FGF11, FGF18, FGFBP1, FHAD1, FHDC1, FIGLA, FLII, FLOT1, FLRT2, FOXF1, FOXJ2, FOXK1, FOXP1, FRMD4A, FRMPD1, FSD1, FSTL4, FUT5, FXR2, FZD2, GABBR2, GABRA6, GALNS, GALNT7, GALNT9, GAS2, GASK1A, GATA2, GBX2, GDF6, GGA2, GIMAP1, GJA1, GJD2, GLI2, GLIS1, GLIS2, GLT8D2, GMPR, GNA12, GNG12, GNG7, GNG8, GNMT, GOLGA3, GP5, GP9, GPA33, GPC6, GPR142, GPR153, GPR157, GPR176, GPR84, GRHL2, GRIN2B, GRIN3B, GRIP2, GRXCR1, GTF3C1, GTSF1, GUCA2A, GUCA2B, GULP1, GZMB, HCN4, HDAC2, HDAC4, HDAC6, HECA, HEXD, HHIP, HIRIP3, HK2, HLA-E, HMGB3, HNF1A, HOXC4, HRK, HS3ST1, HSD11B2, HSPA4, HSPBAP1, HTRA4, HYI, IFFO2, IFI44L, IFNL3, IFT52, IGF1R, IGF2R, IGFN1, IGIP, IL10, IL17REL, INAVA, INPP5A, IQCH, IQCK, IRAK2, IRX1, IRX5, ISCA1, ISY1, ITCH, ITGA4, ITGA9, ITGAX, ITGB7, ITPKA, ITPKC, ITPR3, IVL, JARID2, JCHAIN, JPH3, KAT6B, KATNAL1, KCNK12, KCNK5, KCNK9, KCNMB4, KDM5B, KIAA0513, KICS2, KIF21B, KIFC1, KLF13, KLF2, KLHDC3, KLHDC4, KLHL14, KLHL21, KLHL29, KNDC1, KRABD3, KRCC1, KRT7, KSR2, LAMC1, LAMC3, LARGE2, LAYN, LBP, LCK, LCN8, LDLR, LDLRAD2, LHFPL2, LHFPL4, LHX4, LHX5, LILRA1, LILRB1, LIME1, LIPC, LMAN1L, LMBR1L, LMF2, LOC728743, LONP1, LPCAT1, LRFN5, LRP2BP, LRP5, LRPAP1, LRRC74A, LRRTM4, LSM2, LSP1, LTBR, LTN1, LY6G5C, LYRM9, MAB21L4, MAFK, MAGI2, MAMDC2, MAN2C1, MAP1LC3B2, MAP3K9, MAP7D3, MARCHF1, MATN1, MBD4, MCCC1, MCMBP, MEAK7, MEDAG, MEGF6, MEIS1, METRNL, METTL24, METTL8, MEX3D, MFAP4, MFHAS1, MFSD2B, MGARP, MGAT5, MGMT, MICA, MICAL2, MKX, MMP25, MOB1A, MOB3B, MORN3, MRFAP1, MRGPRD, MRPS27, MRPS28, MSC, MSH4, MSX1, MT2A, MTA1, MTARC2, MTG1, MTHFD1, MTHFD1L, MTM1, MTMR7, MTMR9, MUC5B, MVB12B, MXRA8, MYBPC2, MYEF2, MYH15, MYO15B, MYO7B, MYOM3, NACC2, NALCN, NALF1, NAPRT, NBPF10, NCOA2, NDST1, NDUFAB1, NDUFS4, NEUROD2, NEUROG1, NKD2, NMUR1, NOAZFP, NPY1R, NR1H4, NRK, NRM, NRROS, NRSN1, NSMCE1, NT5DC1, NTM, NTN1, NTN4, NUMA1, NWD1, NYAP1, NYNRIN, ONECUT3, OR10S1, OR2B11, OR2J3, OR4A15, OR51F2, OR5D18, OR5H6, OR5L1, OSBPL1A, OXGR1, PABPC4L, PALM3, PARD6G, PATL2, PBX1, PCDHB4, PCSK1N, PDILT, PELP1, PEX14, PGBD5, PGCKA1, PGGT1B, PGLYRP1, PHC3, PHETA1, PHEX, PHRF1, PIEZO2, PIK3CG, PIM1, PIM2, PIM3, PIP4P2, PIPOX, PITPNA, PLA2G5, PLCD3, PLCH2, PLD2, PLEC, PLEKHA7, PLOD1, PLSCR2, PLXNA2, PMM1, PMPCA, PMVK, PNOC, POU4F2, POU4F3, PPIF, PPM1F, PPM1L, PPP1R3E, PPP2R5E, PRAF2, PRKCA, PRKCE, PROC, PRODH, PROZ, PRRC2A, PTPRG, PYY, QPRT, RAB17, RAB21, RAB31, RAB6C, RABIF, RAD21L1, RADIL, RALB, RAPGEF1, RARS1, RASA3, RASAL3, RASSF4, RAX, RB1, RBL2, RBM44, RCOR1, RCVRN, RGS10, RGS14, RGS16, RHBDF1, RIMBP2, RIMS3, RIMS4, RIN3, RIPOR1, RNASE6, RNASEH1, RNASEH2C, RNF2, RPL26, RPP21, RPS16, RPS18, RPS6KA2, RPS6KA5, RPS9, RRS1, RSBN1, RSPH1, RTL1, RTN4RL1, RUBCNL, RUFY4, RXRA, S100A5, S100Z, SACK1E, SACS, SAFB, SAMD14, SAMHD1, SARAF, SATB1, SBF1, SCAPER, SCARB2, SCHIP1, SCIN, SCN11A, SDE2, SDK1, SERP2, SERPINB6, SERPINE3, SESN3, SETD1B, SETD7, SEZ6L, SF3B6, SFRP1, SFSWAP, SGPL1, SGSH, SH2D3A, SH2D6, SH2D7, SH3BP4, SH3RF3, SHANK2, SHF, SIK3, SIX2, SLC15A4, SLC1A1, SLC20A1, SLC25A23, SLC25A29, SLC25A42, SLC29A2, SLC38A11, SLC44A4, SLC46A1, SLC4A11, SLC51B, SLC60A1, SLC7A14, SLC9C1, SLFN13, SLX4IP, SMURF2, SMYD5, SND1, SNX22, SNX32, SOBP, SORCS2, SOX1, SOX3, SOX7, SP4, SP7, SPANXN1, SPARC, SPATA31E1, SPDEF, SPDYE6, SPEF2, SPEG, SPIN1, SPINK2, SPSB3, SPSB4, SPTBN1, SPTBN2, SPTBN4, SRCIN1, SRI, SRL, SRRM4, SRSF3, ST18, STARD5, STAT5A, STOML2, STON2, STOX2, SULT1C4, SURF4, SUSD2, SUSD6, SYNDIG1, SYNJ2, SYT12, SYT7, TACC1, TACSTD2, TADA2B, TAF1B, TAFA2, TBC1D1, TBC1D10B, TBCD, TBL3, TBR1, TBX10, TBX15, TCEAL6, TDRD5, TENM4, TENT5B, THOC1, THPO, TLX2, TMCO4, TMED8, TMEM101, TMEM202, TMEM216, TMEM273, TMEM40, TMEM63A, TMEM86A, TMLHE, TMTC1, TNF, TNXB, TOLLIP, TOMM40L, TOX, TPCN2, TPPP, TPRG1, TRABD, TRAM2, TRHR, TRIM16, TRIM29, TRIM40, TRIO, TRMT13, TRNT1, TRPS1, TSC22D3, TSEN54, TSKS, TSPAN1, TSPAN11, TSPEAR, TTBK2, TTC27, TTLL13, TUBB, UBD, UBE2J1, UCK2, UNC119B, UNC5A, UPF1, UQCRHL, URB1, USP22, UTRN, VARS1, VCX3B, VGLL4, VIPR2, VPS72, VPS9D1, VRTN, VSTM5, VSX1, VWA3A, VWA3B, VWA7, VWF, WDFY1, WDR45, WDR45B, WDR72, WNK1, WNT10A, WNT3A, WNT5B, WNT9A, XKR7, YEATS4, YIPF6, YLPM1, ZBTB26, ZBTB34, ZBTB9, ZC3H11A, ZC3H3, ZCCHC8, ZFPM2, ZHX2, ZIC3, ZNF264, ZNF275, ZNF398, ZNF431, ZNF488, ZNF532, ZNF578, ZNF587, ZNF598, ZNF696, ZNF704, ZNF705D, ZNF710, ZNF735, ZNF766, ZNF787, ZNRF2, ZSCAN21
